Gene lists read by software from the paper's tables and supplementary files (Rummagene). Names were converted to human gene symbols, whatever the organism studied; row order is not kept.

Genes (8): VAMP2, GOSR2, STX1B, STXBP1, STXBP5L, CPLX1, SNAP29, SNAP25
Column: fneur-12-806506.nxml--Unnamed_0; Data_Sheet_1.xlsx-Clinical_table-Gene
Caption: Sixty-two individuals have been described so far and the mainly reported phenotype was epilepsy (**Table 2**)  Main phenotypes associated with mutations in the SNARE complexMain proteinsSTX1BVAMP2STXBP1SNAP25MUNC13-1Other associated proteinsCPLX1STXBP5LSNAP29GOSR2

Paper: PMC8792400
